Gene lists read by software from the paper's tables and supplementary files (Rummagene). Names were converted to human gene symbols, whatever the organism studied; row order is not kept.

Genes (11): ANKK1 GCKR TTC12 KRTCAP3 NRBP1 RFC1 UGDH ATRAID PPM1G FNDC4 SNX17
Column: aay5034_Table_S3.csv--Unnamed_1
Caption: Table S3

Genes (5): SLC39A8 ADH1B KLB DRD2 GCKR
Column: aay5034.nxml--Unnamed_3
Caption: Conditional analyses revealed an additional signal (P < 1 × 10−5) (**Table 2**)  Summary of conditional analysis using outcomes from UKB.Joint models refer to the estimated joint effects of all selected SNPs in a region (i.e., all independent SNPs are fitted together)SLC39A8NFKB1ADH1BADH5ADH1ATSPAN5ADH4EIF4E

Genes (8): ADH5 SLC39A8 TSPAN5 ADH1B EIF4E ADH1A ADH4 NFKB1
Column: aay5034.nxml--Nearestgene

Paper: PMC6962045
